Gene lists read by software from the paper's tables and supplementary files (Rummagene). Names were converted to human gene symbols, whatever the organism studied; row order is not kept.

Genes (19): GLB1, HEXB, PLAU, GNS, ALB, GALNS, CFD, VDAC1, A2M, UMOD, LDHA, AGT, PRDX6, APOE, CTSE, LGALS3BP, TGM4, ASAH2, MAN1A1
Column: v1.xml-Table_1-Normal_Tissue_Expression

Genes (21): MBL2, HRG, C8A, EGFR, PSMA5, XPNPEP1, PROS1, APOA2, TF, C9, SAA2, IGFALS, SAA1, C8G, PF4, C8B, ITIH2, ITIH1, KLKB1, GSN, CPN1
Column: v1.xml-Table_2a-Unnamed_1; v1.xml-Table_2b-Unnamed_1

Paper: PMC5042854
